Paper: PMC12746185
Source: Rummagene, which extracts columns of genes from supplementary tables. Genes are given as human symbols even where the study used another organism, and not in the table's order.

Column: AME2-8-1971.nxml-TABLE_1-CNS_associated_pathogenic_variants_found_in_CMMRD
Genes (40): ABL1 ALK APC ARID1B ARID2 ATR ATRX BCOR BRPF1 CDH1 CREBBP DDX3X DICER1 E2F2 EZH2 FBXW7 FGFR1 FOXO3 FUBP1 GABRA6 JAK3 KDM6A KDR KRAS MGMT MSH2 MYB NF1 NOTCH2 PIK3C2G PTCH1 PTCH2 PTPN11 SETD2 SMARCA2 SMO TBR1 TCF4 TP53 TSC2

Column: AME2-8-1971-s002.docx-0-Central_Nervous_System_CNS_tumors_associated_genes
Genes (20): ABL1 ACVR1 AKT1 AKT2 AKT3 ALK APC ARID1A ARID1B ARID2 ATM ATR ATRX BAP1 BCOR BRAF BRCA1 BRCA2 BRPF1 BRPF3

Column: AME2-8-1971-s002.docx-0-Central_Nervous_System_CNS_tumors_associated_genes_1
Genes (19): CCND1 CCND2 CDH1 CDK4 CDK6 CDKN2A CDKN2B CDKN2C CHEK2 CIC CREBBP CSF1R CTNNB1 CYSLTR2 D2HGDH DAXX DDX3X DICER1 E2F2

Column: AME2-8-1971-s002.docx-0-Central_Nervous_System_CNS_tumors_associated_genes_2
Genes (20): EGFR ERCC1 EZH2 FBXW7 FGFR1 FGFR2 FGFR3 FGFR4 FLT3 FOXO3 FUBP1 GABRA6 GLI2 GNA11 GNAQ GNAS H2AX H3-3A H3C2 HDAC2

Column: AME2-8-1971-s002.docx-0-Central_Nervous_System_CNS_tumors_associated_genes_3
Genes (20): GSE1 H3C3 HNF1A HRAS IDH1 IDH2 IDO2 JAK2 JAK3 KDM6A KDR KIAA1549 KIT KLF4 KLK1 KRAS LDB1 LZTR1 MAD2L2 MAML2

Column: AME2-8-1971-s002.docx-0-Central_Nervous_System_CNS_tumors_associated_genes_4
Genes (19): MDM2 MDM4 MET MGMT MLH1 MN1 MPL MRE11 MSH2 MSH6 MYB MYBL1 MYC MYCN MYL1 NBN NDRG2 NF1 NF2

Column: AME2-8-1971-s002.docx-0-Central_Nervous_System_CNS_tumors_associated_genes_5
Genes (20): NOTCH1 NOTCH2 NRAS NTRK1 NTRK2 NTRK3 OLIG2 PALB2 PCDH8 PDGFRA PIK3C2G PIK3CA PIK3R1 PLAUR PLCB4 PMS2 POLD1 POLE PPM1D PRDM6

Column: AME2-8-1971-s002.docx-0-Central_Nervous_System_CNS_tumors_associated_genes_6
Genes (19): PRKAR1A PRKCA PTCH1 PTCH2 PTEN PTPN11 RAF1 RB1 RELA RET ROS1 SETD2 SMAD4 SMARCA2 SMARCA4 SMARCB1 SMARCD1 SMARCD2 SMARCE1

Column: AME2-8-1971-s002.docx-0-Central_Nervous_System_CNS_tumors_associated_genes_7
Genes (12): SMO STAG2 SUFU TBR1 TCF4 TERT TP53 TRAF7 TSC1 TSC2 VHL YAP1
